Paper: PMC12784546
Gene lists read by software from the paper's tables and supplementary files (Rummagene). Names were converted to human gene symbols, whatever the organism studied; row order is not kept.

Column: 12987_2025_Article_751.nxml-Table_2-protein
Genes (9): ADA, CCL2, CCL3, CD6, CXCL9, IL10RB, IL6, NGF, TNFRSF11B

Column: 12987_2025_Article_751.nxml-Table_3-Protein
Genes (22): CCL11, CCL19, CCL2, CCL23, CCL3, CCL8, CD40, CD6, CD8A, CST5, CX3CL1, CXCL1, CXCL5, CXCL9, HGF, IL10RB, IL18, IL6, SIRT2, TNFRSF11B, TNFRSF9, TNFSF12

Column: 12987_2025_751_MOESM1_ESM.docx-0-coefficient_95_CI_p_coefficient_95_CI_p
Genes (50): ADA, CCL11, CCL13, CCL19, CCL2, CCL23, CCL25, CCL28, CCL3, CCL4, CCL8, CD244, CD274, CD40, CD5, CD6, CD8A, CDCP1, CSF1, CST5, CX3CL1, CXCL1, CXCL10, CXCL11, CXCL5, CXCL6, CXCL8, CXCL9, DNER, FGF19, HGF, IL10RB, IL12B, IL18, IL6, IL7, KITLG, LIFR, LTA, MMP10, NGF, OSM, SIRT2, TGFA, TNFRSF11B, TNFRSF9, TNFSF10, TNFSF12, TNFSF14, VEGFA
